Paper: PMC11234460
Source: Rummagene, which extracts columns of genes from supplementary tables. Genes are given as human symbols even where the study used another organism, and not in the table's order.

Column: ADVS-11-2308435-s002.xlsx-Sheet1-id
Genes (21): AGT OAS1 POLR2J3 CD74 FABP4 PYY PTPRC ZNF404 OLAH CNR1 UTS2B SLX1B VAMP7 INSL5 ZNF429 CD36 ANGPTL4 RNF152 ITGAL PLIN1 CYP3A5
